Gene lists read by software from the paper's tables and supplementary files (Rummagene). Names were converted to human gene symbols, whatever the organism studied; row order is not kept.

Genes (25): ABCA1, ACACB, ATF4, CREBBP, CYP51A1, CYP7A1, E2F2, EGF, FOXO3, INSIG1, INSIG2, INSR, LMNB1, MAPK14, MBTPS1, NEUROG1, PPARG, PPARGC1B, PTEN, SCAP, SIRT2, SP1, SREBF1, SREBF2, TGFB1
Column: main.nxml--Upstream_regulator
Caption: and Supplementary Table 3. In both treatments, IPA also identified numerous putative upstream regulators (**Table 1**)  Ingenuity pathway upstream analysis. Selected regulators, for which activation status was predicted from observed gene expression changes in LDL treated (100 μg/mL) and LDLR siRNA transfected NPC. Full lists of identified regulators are available in a table in extended data Supplementary Table 4LDL treatmentSREBF2SCAPINSIG1SREBF1INSIG2CYP51A1INSRSIRT2MBTPS1PPARGC1BMTORC1LMNB1CYP7A1HDL-cholesterolACACBABCA1Pde4PPARGMAPK14EGFPTENLDLR siRNANEUROG1FOXO3SP1ATF4TGFB1E2F2CREBBP

Genes (304): ABCA1, ABCB7, ACACA, ACACB, ACAT1, ACLY, ACO1, ACSL3, ADCYAP1, ADIPOQ, AGPAT2, AGT, AHR, AKT1, ALX3, APCS, APOA1, APOB, AR, ASXL2, ATP1A1, ATP2A2, ATP7B, B4GALNT1, B4GALT6, BDNF, BHLHE40, BHMT, BMAL1, BTC, CAPN2, CASP1, CCND1, CD47, CD5, CDK4, CEBPA, CEBPB, CETP, CFB, CFTR, CLOCK, CLTA, CLTB, CLU, CNPY2, CNTF, COP1, CPE, CREB1, CREB3, CREBBP, CREBZF, CREM, CSTB, CTNNB1, CTSG, CX3CL1, CYB5R4, CYP27A1, CYP3A4, CYP51A1, CYP7A1, DAB2, DBI, DCX, DDX25, DGAT2, DHCR7, DPP4, DYSF, EBF1, EGF, EGR1, EGR2, ELOVL2, ELOVL5, EPAS1, ERN1, ESRRA, FA2H, FABP2, FASN, FDFT1, FECH, FGF10, FGF19, FGF21, FGF4, FGF7, FKBP4, FMO3, FOS, FOXO1, FOXO4, FTH1, FTMT, G6PD, GALNS, GAN, GATA6, GCG, GCGR, GCK, GH1, GHRL, GLO1, GPAM, GPAT3, HDAC3, HMGA1, HMGA2, HMGB1, HNF1A, HNF4A, HNRNPA1, HNRNPD, HOXA10, HSD11B1, HSD17B13, HSPA5, HTT, IFNA2, IFNAR1, IFNB1, IFNG, IGF1, IGF2, IGF2BP2, IL13, IL1A, IL6, IL6ST, INS, INSIG1, INSIG2, INSR, IREB2, IRS1, IRS2, JUN, JUNB, KCNIP3, KDM1A, KDM5B, KHSRP, KITLG, KLB, L1CAM, LCAT, LCN2, LDLR, LDLRAP1, LEP, LEPR, LIFR, LIPE, LIPG, LMNB1, LPIN1, LRPAP1, LRRC8C, LSS, LTB4R, MAP2K1, MAP4K4, MAPK14, MAPK9, MAPKAP1, MBTPS1, MED13, MFSD2A, MLX, MLXIPL, MPZ, MRTFA, MRTFB, MYLIP, NCOA2, NCOA6, NCOR1, NFE2L2, NFIC, NFIL3, NFIX, NGFR, NPC1, NPC1L1, NPFF, NPPB, NR0B2, NR1H2, NR1H3, NR1I2, NR1I3, NR2E1, NR4A1, NR5A2, NRG4, OBP2B, OGA, OLIG2, OMA1, ONECUT1, OSBP, OSBPL8, OSMR, PCSK9, PCYT1A, PCYT2, PDE8A, PDGFC, PDX1, PEBP1, PEX5L, PIAS1, PIAS2, PISD, PLAT, PLCE1, PMCH, PML, PMP22, POR, POU2F2, PPARA, PPARD, PPARG, PPARGC1A, PPARGC1B, PPP1R3G, PPP3CA, PPT1, PRKAG3, PRKCA, PRKCD, PRMT1, PRPF19, PSEN1, PSEN2, PSME3, PTBP1, PTEN, PURA, QKI, RETN, RGCC, RGS2, RIPK2, RNF139, RORA, RORC, RPS6KB1, RXRA, S100B, SAA1, SCAP, SCARB1, SCP2, SEMA5A, SERPINA3, SH3TC2, SIAH2, SIRT1, SIRT2, SIRT6, SLC13A1, SLC2A4, SLC6A3, SOAT1, SOCS3, SP1, SP3, SPINT1, SPP1, SRD5A1, SREBF1, SREBF2, ST14, ST8SIA1, ST8SIA2, ST8SIA4, STAT6, SYMPK, TBP, TCF7L2, TFE3, TGFB1, THRA, THRB, TNF, TP53, TRIB1, TRPV1, TSC2, UCHL3, UCP2, VAV3, VDR, WT1, XBP1, YBX3, YY1, ZUP1
Column: mmc5.xlsx-LDL_treatment-LDL_treatment
Caption: Multimedia component 5IPA upstream analysis of differentially expressed genes in LDL treated (100 μg/ml) and LDLR siRNA transfected NPC

Genes (268): AGAP2, AGR2, AGT, ALDH1A2, APLP2, APP, AREG, ARNT2, ARRB1, ATF1, ATF4, ATM, ATN1, BCAS2, BCL2L12, BCL6, BDNF, BLOC1S6, BMI1, BRCA2, BRD2, BSCL2, CCND1, CCND3, CD38, CD46, CDK1, CDK2, CDKN1A, CDKN2A, CDON, CHADL, CHMP2B, CHRM4, CPEB3, CREB1, CREBBP, CSF1, CSF2, CSNK2A1, CTNNB1, CTNNBIP1, CTSG, CUL1, CXCL12, CXCR4, CYP1A1, CYSLTR2, DAB2IP, DICER1, DMD, DMTF1, DNAJA3, DNMT3A, DNMT3B, DTX1, DUSP5, E2F1, E2F2, E2F5, EDN1, EGR1, EIF2AK3, EP300, EPAS1, EPO, ERBB2, ERBB4, ERCC4, ESR1, ESR2, ETV3, F2, F2R, FADD, FANCC, FGF19, FGF2, FGF21, FKBP8, FOXG1, FOXO3, FSHB, FST, GABBR2, GAS2L3, GATA1, GCG, GDF15, GDF2, GH1, GHR, GLI3, GNA15, GRIP1, GRK5, GTF2H4, HAS1, HDAC1, HEXIM1, HGF, HIC1, HNF1B, HNRNPA2B1, HOXA5, HOXA7, HOXC6, HSP90AA1, HTATIP2, HTR2A, HTT, ID2, IFITM1, IGF1, IGF2, IGFBP2, IKZF1, IL2, IL4, IL5, ITGAV, JUN, KCND2, KCTD11, KDM1A, KITLG, KLF17, KLF3, KMT2D, KMT2E, KRAS, KSR1, LEF1, LEPR, LGALS1, LIN28A, LIPC, LYL1, MACROH2A1, MAX, MDM4, MEOX2, MFAP2, MFGE8, MITF, MMP2, MPZ, MSH2, MTOR, MTPN, MXI1, MYB, MYC, MYCBP, NAB2, NANOG, NDUFA13, NEDD9, NEUROD1, NEUROG1, NGF, NKX2-3, NOX4, NPPB, NRAS, NTRK1, NTRK3, NUPR1, PARG, PAX3, PCBP1, PCYT1A, PDGFB, PDLIM7, PDX1, PGF, PGR, PHF6, PIM1, POR, PPP1R13L, PPP3CA, PPRC1, PRDM5, PRKAA1, PRKAA2, PRNP, PROX1, PTBP1, PTEN, PTK2, PTK6, RABL6, RARA, RASSF1, RASSF3, RASSF6, RB1, RCHY1, RORA, RORC, RPL11, RUNX1, RXRG, S100B, SAMSN1, SASH1, SDCBP, SEMA3A, SERPINA3, SETDB1, SH3BP2, SHARPIN, SHH, SIAH2, SIM1, SIRT1, SKIL, SLC2A1, SLC9A1, SMARCA4, SMARCB1, SNAI1, SNCA, SP1, SPINT1, SRC, SREBF2, SRSF3, STAT5A, STAT5B, STING1, SULT1E1, SYVN1, TAF1, TAF4B, TCF3, TCF4, TCF7L1, TCF7L2, TDO2, TEAD2, TF, TFDP1, TFF2, TGFB1, THBS1, THBS4, THRB, TINCR, TNC, TNF, TP53, TP73, TRIM24, TSC1, TSC2, TSC22D1, TWIST1, UCHL1, USF1, UTP3, WNT3A, WNT5A, WT1, ZBTB17, ZMPSTE24, ZNF382
Column: mmc5.xlsx-LDLR_siRNA-LDLR_siRNA
Caption: Multimedia component 5IPA upstream analysis of differentially expressed genes in LDL treated (100 μg/ml) and LDLR siRNA transfected NPC

Paper: PMC6812372
